Source: Rummagene, which extracts columns of genes from supplementary tables. Genes are given as human symbols even where the study used another organism, and not in the table's order.

Genes (70): ABI1, AEBP2, AGFG1, AHI1, APOA4, ARF3, ARHGAP42, C2orf69, C8G, CAMK2N1, CCAR2, CCDC62, CDC23, CHERP, CMPK2, COMP, CORO2A, CTPS2, CYP2B6, DDHD2, DEPDC7, DIXDC1, DPYSL2, E2F6, EEIG1, ELOVL6, EML4, FASN, FGFBP3, GIP, GLS2, GPT, GSK3B, HDAC4, HLA-E, HYAL3, KCTD5, MAP7, MBTPS2, MMP17, NRTN, OSBP, PLCXD2, PRKX, PRPF40A, PRPSAP2, PRSS8, RELL1, REN, RHOJ, ROPN1L, SETD5, SH3D19, SH3YL1, SLC46A1, SLC4A1, SMNDC1, SNRNP27, SSR1, STARD3NL, TMCO6, TMEM123, TMEM65, UNKL, URI1, USP7, VANGL1, YWHAH, ZBTB24, ZNF346
Column: v1.xml-Table_2-Symbol

Paper: PMC5791538
